Gene lists read by software from the paper's tables and supplementary files (Rummagene). Names were converted to human gene symbols, whatever the organism studied; row order is not kept.

Genes (19): MMP14, TMPRSS6, SERPING1, C3, CFI, C1R, F12, F2, PROC, PROZ, C2, CTSO, F10, MMP2, MMP9, SERPINE1, PLG, F9, C1S
Column: 12672_2025_4243_MOESM1_ESM.docx-0-Coagulation_related_genes

Genes (19): MBL2, VWF, F13B, A2M, FURIN, THBD, CTSB, MMP8, F8, MMP11, F11, HPN, MMP1, LGMN, FGA, BMP1, CTSV, TIMP1, CFB
Column: 12672_2025_4243_MOESM1_ESM.docx-0-Coagulation_related_genes_1

Genes (19): CTSH, OLR1, C9, RGN, C8B, PLAU, CLU, ADAM9, FGG, PLAT, FN1, PROS1, LAMP2, CAPN2, MASP2, SPARC, MMP10, GSN, C8A
Column: 12672_2025_4243_MOESM1_ESM.docx-0-Coagulation_related_genes_2

Genes (19): CFH, FBN1, CD9, ANXA1, APOC1, DUSP14, GDA, F2RL2, KLK8, ITIH1, SERPINC1, CRIP2, CASP9, LTA4H, MST1, PRSS23, PREP, GP9, CTSK
Column: 12672_2025_4243_MOESM1_ESM.docx-0-Coagulation_related_genes_3

Genes (19): ITGB3, PEF1, CAPN5, KLF7, TFPI2, KLKB1, CSRP1, SIRT2, GNG12, SERPINA1, COMP, MMP3, TF, MSRB2, APOA1, CTSE, MEP1A, F3, GP1BA
Column: 12672_2025_4243_MOESM1_ESM.docx-0-Coagulation_related_genes_4

Genes (19): HRG, SERPINB2, CPQ, APOC2, WDR1, ITGA2, RABIF, DPP4, CPN1, LRP1, THBS1, FYN, PF4, RAC1, C8G, MAFF, HTRA1, RAPGEF3, MMP15
Column: 12672_2025_4243_MOESM1_ESM.docx-0-Coagulation_related_genes_5

Genes (19): ANG, P2RY1, SH2B2, HMGCS2, PDGFB, APOC3, TIMP3, CFD, PLEK, C1QA, LEFTY2, USP11, CPB2, MMP7, DCT, ISCU, PECAM1, DUSP6, S100A13
Column: 12672_2025_4243_MOESM1_ESM.docx-0-Coagulation_related_genes_6

Genes (5): HNF4A, ARF4, S100A1, ACOX2, GNB2
Column: 12672_2025_4243_MOESM1_ESM.docx-0-Coagulation_related_genes_7

Genes (107): PECAM1, C8G, F3, CFB, MMP7, RABIF, CRIP2, MMP10, SERPINB2, GNG12, USP11, C2, C3, HRG, GP1BA, TIMP3, MMP9, CAPN5, PF4, FYN, MAFF, VWF, CTSK, CSRP1, ARF4, F12, RAC1, MMP14, FGG, TMPRSS6, CPB2, MEP1A, APOC1, GSN, TIMP1, LTA4H, PEF1, LAMP2, C1QA, F13B, PLAU, SIRT2, LRP1, PLEK, MBL2, FN1, DCT, F2RL2, TFPI2, KLF7, A2M, MST1, OLR1, MMP3, PROS1, PLG, KLK8, HMGCS2, DUSP6, ANXA1, DPP4, ISCU, CAPN2, PREP, CTSH, ITGA2, COMP, SH2B2, SERPING1, KLKB1, ANG, C8A, MMP15, F10, GP9, RAPGEF3, F11, P2RY1, F2, PROZ, LEFTY2, MMP8, MASP2, MMP11, PDGFB, CTSV, RGN, CLU, THBD, SERPINA1, S100A13, APOA1, ADAM9, CD9, APOC3, F8, HPN, C8B, SPARC, CPN1, CPQ, CFD, PROC, THBS1, CTSO, MMP1, TF
Column: 12672_2025_4243_MOESM1_ESM.docx-1-gene

Genes (20): CTSH, GP9, MEP1A, APOC2, RGN, KLK8, F12, CTSV, GNG12, ITGA2, F9, TIMP1, DPP4, SERPINE1, PDGFB, MAFF, RAC1, BMP1, F2, FURIN
Column: 12672_2025_4243_MOESM1_ESM.docx-2-Gene

Paper: PMC12799814
